Paper: PMC11829043
Gene lists read by software from the paper's tables and supplementary files (Rummagene). Names were converted to human gene symbols, whatever the organism studied; row order is not kept.

Column: 41467_2025_56531_MOESM4_ESM.xlsx-Fig_10E-Unnamed_1
Genes (5): HIF1A, STAT6, SMAD3, ZHX2, TEAD1
